Paper: PMC3322118
Source: Rummagene, which extracts columns of genes from supplementary tables. Genes are given as human symbols even where the study used another organism, and not in the table's order.

Column: pone.0033208.s011.xls-1-Primer_sequences
Caption: 400 nM of each PCR primer (TAG Copenhagen A/S). Primer sequences are available in **Table S1**  Sequence of primers used for QPCR analysis. (XLS)  Click here for additional data file
Genes (39): GADD45A SNAI2 E2F7 ID2 CCND1 KLF13 ID3 CLSPN SGK1 SNAI1 TREX1 TAF15 MAPRE1 HERPUD1 DAP3 HDAC4 FOSL2 RBL1 CEBPB NR4A3 FUS CDK6 KIF23 SMAD3 EGR1 JUN DUSP1 GADD45B ID1 ATF3 BCORL1 PLK2 IRF2BP2 CREB1 SHISA5 TPO RND3 CDC25A IL7R

Column: pone.0033208.s013.xls-2a-Gene
Caption: in two DDIT3morEGFP transfected and two morEGFP transfected clones (For experiment overview see Figure **S3**)  QPCR validation of microarray results. (XLS)  Click here for additional data file
Genes (87): BDKRB1 HAS2 OCIAD2 ANGPTL2 RPS6KA2 SLC38A1 HEPH RAB39B PRSS23 GRB14 ACP5 B3GNT9 AKAP12 HSPA1A IL1B UNC5B SNX10 CSPG4 FZD4 EMB CRYAB ACTL8 HCLS1 GALNT18 FZD8 SIGLEC15 TRIML2 JAG1 IL21R CD70 GGTLC1 RCCD1 NMRAL1 SERPINB2 DNAH6 GCNT3 DSTN ARMCX2 FRG2 HMGN3 MAOA TDO2 HHIPL2 CNIH3 RBM47 DBNDD2 CA9 IL24 BEX1 NEFL NRXN3 CDH11 FN1 TNFAIP2 FADS2 CASP1 ACVRL1 PAPPA TPCN1 CA12 POC1B CCDC30 SDC2 ATF3 HTRA1 NME4 COL6A3 HSPA6 RAB31 IL11 CEMIP ACTN2 EPAS1 TPO CYB5R2 SLAMF7 BNC2 ANXA10 GALNT4 LOXL3 CILP LYPD1 ADRA1B GPC6 FLNC DKK3 LOX

Column: pone.0033208.s013.xls-2b-Gene
Caption: in two DDIT3morEGFP transfected and two morEGFP transfected clones (For experiment overview see Figure **S3**)  QPCR validation of microarray results. (XLS)  Click here for additional data file
Genes (77): PHLDA1 PAX2 S1PR4 CSRNP2 ZFP36L1 ALDH16A1 SPRY4 ENTREP1 GADD45A CDC42EP2 PLAT PTPRR SYNGR2 DUSP5 SPRY2 NEDD4L CCN1 MCHR2 MEAK7 DENND3 ATF7IP RBM45 CTNNA1 ARHGAP27 SNAPIN HIVEP2 HSPA1A KIF23 SOX9 ATF3 DTWD2 TCEAL1 TXNIP PDP1 JUN MAPRE1 IRF2BP2 AMMECR1L SMAD3 ARHGAP12 C2CD5 GTPBP4 PDXDC1 SORBS2 KLF6 DUSP10 TOX2 PLK2 MYBL1 ZNF30 TMEM158 LDLR UBQLN3 IL20 CYB5R1 SGK1 TPO GP1BA HOOK1 RAD54L2 IL7R TTC5 CLEC14A SH3PXD2A EMP1 VPS54 CCN2 NEK6 LHFPL1 SLC2A12 SYVN1 BCORL1 RND3 TMEM95 LGALS7 TPST1 EGR1
